Source: Rummagene, which extracts columns of genes from supplementary tables. Genes are given as human symbols even where the study used another organism, and not in the table's order.

Genes (6): GAPDH, SIRT1, UCP1, TFAM, NFE2L1, MT-ND1
Column: metabolites-15-00331.nxml-Table_1-Gene_Name

Paper: PMC12113984
